Gene lists read by software from the paper's tables and supplementary files (Rummagene). Names were converted to human gene symbols, whatever the organism studied; row order is not kept.

Genes (29): NUF2 NEK2 MCM2 NDC80 RAD51C RANGAP1 DSCC1 MND1 RFC2 HMGB2 DNAJB1 MCM6 UNG PIF1 VPS25 FEN1 DTL HMGB3 ABCC5 TPX2 FANCD2 BUB1 EXO1 BRCA1 MCM4 SMC4 NUP35 ASF1B ECT2
Column: 12870_2024_5574_MOESM5_ESM.xls-Sheet2-Sheet_2_Marker_genes_of_cellcycle

Paper: PMC11475360
